Paper: PMC12420692 (part 1 of 5)
Gene lists read by software from the paper's tables and supplementary files (Rummagene). Names were converted to human gene symbols, whatever the organism studied; row order is not kept.

Column: 11060_2025_5151_MOESM1_ESM.xlsx-S_Table_1-S_Table_1_Patients_data_summary
Genes (687): SLC25A5 AKAP12 ATP1B2 LUM FARSA DYNC1H1 GLTP HSPD1 HBB TMX1 SFXN1 LAP3 GNG7 TLN1 EZR CBX3 AIFM1 SLC25A6 NSF AP2B1 FABP5 ILF2 ASS1 SEPTIN7 NARS1 SCP2 IPO5 UQCRH CTNNB1 SLC1A3 PRDX4 RPL17 AP2A1 NTM SLC25A3 F13A1 RPS26 GOT2 C5 RPS4X PLS3 SND1 ARF4 DHX9 NDUFV1 VDAC2 PSAT1 GDI1 ANK1 RRBP1 ATOX1 CLIC1 HK1 CAT MARCKS LETM1 CEND1 MIF MAP4 AHCY FKBP2 MDH1 IGLL5 ATP6V1A PHB1 ITIH2 PTRHD1 APOA4 SPTBN1 RUFY3 FGA CYFIP1 NPEPPS ANXA7 ACAA2 MT-CO2 RAB31 PLP1 FABP7 SF3B1 PDIA4 REEP5 CA2 PAK2 ANXA2 PLEC MAPK1 BCAN OGDH CCT5 PRXL2A RPL7A RPS2 ADD1 H2AX KIF5B RPL18A VAT1 MAPK3 UQCRC1 PPP3CA CCDC124 S100A11 HMGN1 CPNE3 GSTM3 CCT6A YWHAG LMNB2 HSPA5 DLST H1-0 LMAN1 LASP1 PTMS CYB5B MATR3 APOA2 PSMB6 TUBB4B GAA RCN1 TPI1 FDPS LTF PTPRZ1 CAPG IDH2 CADM2 CNDP2 PDAP1 SH3GLB1 ATP6V1B2 EIF1AY RAB8B ENO2 TUFM MTHFD1 APOE RAB7A CDC37 CAND1 SNX3 USP5 HMGA1 EIF2S3 DDX39B RALA LUC7L2 KPNB1 TAGLN3 ANXA4 ALDH1L1 GATD3 SEPTIN9 SERPINC1 PKM LGALS3 HSPA9 MYL6 ENOPH1 HINT1 GNG2 ILF3 HDGF PSMA1 SLC4A1 ERLIN2 C1QBP RPN1 ENO1 DDAH1 GNAO1 SLC25A11 CKB VPS35 FGG CS CYCS CAMK2D APEH EIF3H CUTA HNRNPH3 S100A13 DPYSL2 IDH3A NNT PPIA SNRPE HACD3 KNG1 SEC22B GC C4B HSPA8 FHL1 HNRNPH1 SH3GL1 NPM1 MLEC RPS13 GANAB SEPTIN5 ACO2 EEF1G RPL28 ARPC3 EPB41L2 NDUFS4 BDH2 NSFL1C RAB10 SYN1 FGB STOM IMPDH2 FN1 HBA1 GNB2 MACROH2A1 DYNLL2 KATNAL2 FKBP3 ALDOC TNPO1 CMBL SNCA ATP6V1E1 OXCT1 NCAM1 PGM2L1 ACLY EIF5A HAGH YWHAE PLCD1 CCT7 ACTN1 YWHAH PDIA6 LMNB1 LAMC1 MOG STIP1 ACTC1 APOA1 CRMP1 TMT1A PCBP3 TPM1 ANXA1 ITIH1 HSPG2 SLC3A2 AHCYL1 SRSF3 STX1B YKT6 ETFB RAP2A RNPEP SOD1 RALY LRRC47 GSS TUBB4A TPD52L2 XRCC5 TMSB4X VCL HYOU1 APRT ARHGDIB RAB1A DNAJA1 BCAP31 PRDX1 ATP5PO VSNL1 ANP32A PDIA3 DDT APEX1 PON1 IDH1 NACA C4BPA ORM1 USO1 GNAI2 H3-3B UQCRFS1 COL3A1 AHSG PGK1 RAB14 EEF2 HSP90AB1 INA TCP1 FARSB CD44 MAOB PGM1 DNM2 PSMC3 PCCB GLUD1 QKI HNRNPD APMAP RPL9 UQCRC2 CDC42 RAB2A TTR RARS1 ECH1 FLOT2 GLUL ATP1A3 NAXE ACTB HPRT1 HPCAL1 RPS5 COPB2 OTUB1 THY1 HSD17B4 ACAT1 ALDOA A2M AHSA1 LDHB TUBA1B RAD23B PARP1 ANP32B RPS3A DECR1 DPYSL3 VDAC3 ANK2 LTA4H CAPZA1 AFG3L2 CD9 LGALS1 TBCB DSTN RHEB NES AHNAK COL4A2 ATP1A2 COL4A1 RALB CCT4 RTN1 RPLP2 PSAP SCRN1 PEPD EPRS1 PHB2 RPL23 HADHB HSPE1 RUVBL2 IMPA1 TRIM28 DLAT EWSR1 TSG101 GOT1 TPM3 CNP TALDO1 OLA1 MOGS PFKP UBQLN2 C3 H4C1 CALM2 LCP1 AP2M1 SYN2 PGLS FLNA RAP1B PPP2R2A EIF3J MSN PFN2 ATP1B1 MAT2A YWHAZ PA2G4 BLVRA MAPT STMN1 RPL12 SPTAN1 G6PD SUB1 ERP29 PGD NDUFS1 AGT TUBB2A RPS6 CAST RPL18 RNH1 HSP90AA1 SUCLA2 MAP1A PAFAH1B2 RPS27A ALDH7A1 ETFA TPT1 PGAM1 PHGDH HNRNPA1 CCT2 PRDX6 MDH2 CALR SNCG PDHB DDX17 NUDC NDUFA11 CLTC ARF5 SH3BGRL CANX NUTF2 RPSA PFKM ANXA11 FSCN1 PAICS GFAP IQGAP1 P4HB RPL8 LRPPRC IMMT SUMO2 NAP1L1 EIF4A1 FLNB VDAC1 RANBP1 PARK7 SELENBP1 CALU WDR1 CFB TXNL1 ALDH9A1 UBE2N H2AZ2 NME1-NME2 HNRNPC CTSD PSMD11 SLC4A4 VIM PTGES3 ATP2B4 TF CLU SET COX5B GAP43 RPL32 LANCL1 DDAH2 SOD2 SURF4 SERPING1 SNCB HNRNPK RPL21 TXNRD1 GPI VCP ST13 HNRNPR ATP2A2 QDPR COMT EEF1A1 PRDX2 MAP2 CST3 AKR1B1 SUCLG1 MGST3 ACADVL RAB6A TPM2 SPCS2 RPL5 HSD17B10 ARF1 APOB ANP32E RDX HSPB1 PPP2R1A NAP1L4 CAP1 HNRNPU ARHGDIA ATP1A1 NUCLEOLIN CLTCL1 PFN1 ATP5F1B CDK3 RHOC PSME1 TWF2 GDI2 MTPN RPL3 PEBP1 COTL1 COPS4 CD81 SLC25A22 RHOA NQO1 AGFG1 GPD2 MYH9 ARPC1A AKR1A1 CYB5R3 CRK PCBP1 COX8A CBR1 NAPA GBP1 RTN4 EPHX1 RPL30 EHD1 SYT1 SAR1A APOD PURA ITIH4 NAPG RPL4 GAPDH TPPP3 CNN3 VAPA NAMPT PLG SEPTIN11 ENPP6 ATP5F1D GSTP1 DARS1 CAPZA2 ABHD10 COPS6 COL6A3 RAC2 SYNGR1 AP2A2 DYNLRB1 ALDH2 RPS11 TPPP PRKCA HIP1 CISD1 CA1 MAP1B TRMT2A UGP2 ATP5F1A TUBB FASN CTNNA2 BASP1 CCT8 RPS3 CCT3 DNM1 SKP1 LSAMP HSPA4 ADH5 DLD SEPTIN6 CKAP4 SERPINA3 LMNA NEFM HBD XRCC6 CKMT1A PDCD6IP BANF1 PSMA7 RTN3 U2AF2 DCTN2 SERPINA1 HADHA GNG12 ALDH4A1 SYNCRIP CFL2 TUBB3 CAPN1 HP1BP3 HNMT RPL23A PRKDC SRI PRDX5 GNAS CLIC4 CALD1 EIF4E RPN2 HP GSTO1 MYH10 RPL24 ANXA5 DDOST RAN DPYSL4 YWHAB PSMA5 GSTM1 SEC14L2 RPLP0 ITPA HMGB1 NCEH1 GNB1 RPL35A PFKL ANXA6 HNRNPA2B1 YWHAQ TKT RBBP4 TMPO RAB35 PTGR1 AHCYL2 PYGB COL6A2 HSP90B1 HSD17B12 PRDX3 PAFAH1B1 HEBP1 TNC RTRAF TNR RTCB ACTN4 ARPC4-TTLL3 VAPB HSPA1B SSBP1 UBA1 CSRP1 TUBA8 TAGLN2

Column: 11060_2025_5151_MOESM1_ESM.xlsx-S_Table_1-Unnamed_3
Genes (112): ENO3 H2AC1 TLN2 EIF1AX CFL1 RANBP6 EHD3 HSPA1A EZR CKMT1B SNCB UBE2NL AP2A1 RAB6B ACTG1 DDX39A PPIAL4C UBC HSPA2 TMSB10 CLTCL1 TUBA4A CALM3 DDTL EIF5AL1 HBB RAB15 SAR1B GSTM4 RAP1A PKLR HNRNPCL4 GDI2 RDX SETSIP H2AZ1 RAB2B SLC1A6 CBR3 CYFIP2 ARF3 ACTN4 PCBP2 PPP3CB MACF1 DYNLRB2 RAP2B TUBB MYH10 ANP32A GLUD2 TUBB8 GSTM5 ORM2 TPM4 FLNA FLNC ACTN2 HNRNPA1L2 PKIB SLC25A18 ERLIN1 RAB22A CDK14 ACTA2 RHOC OPCML HBA2 TNPO2 H3-3A EFTUD2 CTNNA1 DPYSL3 HNRNPR CKM GNAI3 EIF2S3B CNN2 TUBA1A RAB1B UQCRHL PRPH RPL17-C18orf32 ALDOC RAC3 PGK2 SLC25A6 ATP1A2 HSP90AA1 HSP90B1 SPTBN2 TUBB4B HNRNPDL C4A SYT2 HBD TUBB2B SLC25A4 MYH11 ATP2A1 TUBA1B ATP2B1 HNRNPA2B1 SH3GLB2 ARPC4 SH3GL2 HSPE1-MOB4 HPR SRSF7 DDX5 NME2 SLC9B2

Column: 11060_2025_5151_MOESM1_ESM.xlsx-S_Table_1-Unnamed_4
Genes (39): GSTM2 EHD2 HSPA6 NME1 ACTC1 ACTG2 RAB39A TUBB4B H2AC21 PPIAL4E MYH11 RAP2C GNAI1 ATP2B2 UBB POTEE TUBB4A HNRNPA2B1 HSP90AA1 HNRNPCL1 RDX CDK12 ATP1A1 TUBA1A ENO2 EIF5A2 RAC1 EZR CRMP1 HSPA1B SLC25A4 ATP2B3 TUBA4A CALM1 TUBB2A RAB10 ATP1A4 ACTN3 RAB35

Column: 11060_2025_5151_MOESM1_ESM.xlsx-S_Table_1-Unnamed_6
Genes (8): HNRNPCL2 ACTG2 HSPA6 TUBB2B CDK1 RAB1A TUBA3E PPIAL4D

Column: 11060_2025_5151_MOESM1_ESM.xlsx-S_Table_1-Unnamed_7
Genes (5): ACTA1 RAB1B CDK2 ACTC1 TUBB4A

Column: 11060_2025_5151_MOESM1_ESM.xlsx-S_Table_1-Unnamed_8
Genes (5): ACTBL2 TUBB6 RAB35 CDK16 ACTA2

Column: 11060_2025_5151_MOESM1_ESM.xlsx-S_Table2-Unnamed_1; 11060_2025_5151_MOESM1_ESM.xlsx-S_Table_3-S_Table_3_Gene-level_summary_of_proteins_significantly_differentiating_WHO_Grade_4_IDH-WT_from_WHO_Grade_4_IDH-MT
Genes (97): ALDH7A1 PEBP1 HSP90AB1 PHGDH YWHAE GLUD1 DDX39B EPHX1 TRIM28 TOMM70 HNRNPA2B1 CCT6A HEBP1 ACAT1 PSMC1 HSPA5 ACTB PDIA3 ARPC1B CRIP2 C3 NME1-NME2 PGM1 RPA1 CNN3 PPA1 SPTAN1 PGK1 SEPTIN9 ACTN1 NDUFS3 CLTC MARCKSL1 MYH9 RPS5 CTSD ACTC1 CADM2 COL6A3 ATP6V1H DPYSL4 MYH10 PKM CANX A2M ACTN4 PHB2 TF DCLK1 LMNB1 RTCB GAPDH PFN1 DYNC1LI2 ATP5F1A NCAM1 CKB CDC42 RPL18A HK1 GSTP1 VIM HSD17B4 ORM1 SNRPE LPP DDAH1 PLG APOA1 RAB23 APOB FLOT2 ANP32A PLEC HNRNPA1 FHL1 ATP6V1A SEPTIN7 ANXA6 TUBA1B LDHB CIRBP RPSA PLS3 PFKM CRMP1 MTPN FSCN1 PGAM1 DYNC1H1 MAP1B RTRAF CCT3 TUBA8 SNCG ANXA2 WDR1

Column: 11060_2025_5151_MOESM1_ESM.xlsx-S_Table_4-Unnamed_1
Genes (531): HNRNPH1 DPYSL2 PAFAH1B1 TGM2 VAT1 FBXO2 DNAJA2 DLST AGT RPL23 VCL PNP RHOA CAND1 PDCD6IP PFDN5 MAP4 TUFM LPP RTRAF TAGLN2 PYGB RPL18 GSTP1 HSP90AA1 IMPDH2 AP2A1 RPL9 RPL28 NES SUCLA2 CS DUSP3 ATP1A2 TF ECH1 WDR1 ACTN1 S100A11 SAR1A CSRP1 XRCC5 APOA1 NCAM1 MACROH2A1 VDAC2 CALD1 NAPA QDPR C4B SCARB2 HNRNPR SCP2 RNPEP GOT2 WARS1 GLTP HADHA ADD1 H1-5 RAB1A ACTC1 FN1 CD14 DLD RAB2A PABPC1 RPA1 PGAM1 RPL4 NME1 AKR7A2 GC RPSA CAPZA1 UBE2N SYN1 PLCD1 HSD17B4 EEF1G ATP1A1 TRIM28 RPL5 ENO1 PRDX1 GFAP ELAVL1 ABHD10 NUCLEOLIN EWSR1 MGST1 PTGES3 PURA EZR TNC PA2G4 ATP1A3 TPM3 RAC2 ATP2B4 PGM2L1 GBP1 PDAP1 RAB8B PSMD11 ANXA2 DNM1 COMT CORO1B NDUFS3 CDC42 RPN2 FLNB RAB14 H3-3B GDI2 CTNNA2 ANP32A ITPA SNX3 KPNB1 SEPTIN3 STIP1 ACTN4 EIF3H SRSF1 GRHPR ACTB LRRC47 PSMB6 VPS35 VDAC3 LAMTOR2 GBE1 HNRNPD LMNB2 PPP5C APMAP CCT2 CYFIP1 C9 FLNC MAPRE1 DCTN2 XRCC6 ATP5F1B PGK1 GNAI2 RPS3 NDUFV2 LGALS1 PHB2 SUCLG1 PLG HSPD1 CA2 GPI ARPC1B TCP1 IDH1 LMNB1 CNP DARS1 SLC25A6 MSN LAMC1 IMMT VCP FH GNB1 INA KTN1 HBG2 OTUB1 CANX RAB23 TMEM205 CAPZB CAPNS1 GAP43 ALDH9A1 TUBB PKM PRDX3 RAB6B VCAN AKAP12 DDX39B RAB31 CYB5B RPS4X CRYAB GSTO1 H4C1 CLU PHB1 DPP3 ACO2 ETFA GOT1 RRBP1 GNG12 AHNAK NME1-NME2 SPTAN1 OLA1 EPB41L3 FHL1 CLTC BASP1 MAP1A PHGDH CAST GNAO1 LANCL1 TUBA1B RPLP2 BCAN GNG2 VIM RPS8 RAB11B SEPTIN5 EIF1AY PRXL2A PGM1 RANBP1 RPL18A AP2B1 PLEC CALM2 CCT5 ACLY MT-CO2 HNRNPU CTSD PHPT1 YWHAG NPEPPS HSPA8 SRP14 HSPA1B CCT6A HNRNPM RPS27 ITIH2 ALDH7A1 SEPTIN14 PDIA3 RNH1 VDAC1 PSAP CCT7 ASS1 RTCB COXFA4 RAN CD44 AP1B1 PCBP3 C4BPA DSTN CNDP2 ANXA6 DLAT ATP6V1H ATP6V1A SEPTIN11 PSMA5 SEPTIN9 CIRBP RAP2A MYH9 COX5B COTL1 MDH1 NTM RPS27A MLEC FGA PEBP1 DDAH1 PFN2 CTBP1 ACADVL SERPINB6 PSAT1 TPM1 PPA1 PPIF CAP1 EPB41L2 A2M PPP2R1A PFN1 CRIP2 AKR1A1 COL6A3 HSPA9 CISD1 FLOT1 PTPRZ1 UQCRC1 PPIA SPCS2 IDH2 SEPTIN7 GPM6A MARCKSL1 RUVBL2 MTHFD1 TMPO H2AC14 BCAP31 KIF5B CDS2 NSF CST3 COX4I1 SNRPE RPL8 UBA1 NEFM PICALM TPI1 MATR3 COX7C SYNCRIP ALDH2 PCMT1 CFL1 THY1 APOE ACTR2 TXNL1 BLVRA APOB HNRNPK UGGT1 SEC14L2 PSMC3 ANXA5 EEF2 ST13 ILF3 MAP1B APOD GNB2 PGM2 APEX1 DPYSL4 MGST3 CADM2 ACP1 PTRHD1 FASN CBR1 GAPDH AIFM1 ATP6V1G1 LAMTOR1 SRSF3 MAPK1 AHSG SARNP PSMC1 SLC25A1 COPA ATP5F1A SPTBN1 MTPN CDC42EP4 EIF4G1 IVD HMGB1 HP CNN3 CRK RPS5 RAB5C HK1 CA1 RPL17 ALDH6A1 SACM1L YWHAB TOMM70 LSAMP HSP90B1 HEBP1 DCLK1 FABP7 SERPINA1 SUB1 SLC25A5 ANXA1 C3 SERPINA3 HSD17B10 AHCY RPN1 HNRNPA1 HBD HMGN1 TLN1 RAB7A SEC22B NACA APEH IMPA1 ENOPH1 LAP3 RPL7A LASP1 ARPC4-TTLL3 H2AX FGF1 ARHGDIA ORM1 P4HB NNT UQCRH CKB STX1B LDHB H1-10 CAPN1 EPHX1 ITIH1 RPLP0 LRPPRC SLC4A1 TTR GNA11 GNAS SH3GLB1 HNRNPF PCBP1 SCRN1 GLUL RTN4 GDI1 GPD2 HPRT1 DYNC1LI2 EEF1E1 RPL14 PSMD1 CAMK2D HSPA4 EIF2S3 CLIC1 ADH5 QKI HNRNPC ABAT SYT1 SLC25A4 EEF1D PLS3 PEPD CORO1C UGP2 CRMP1 FLOT2 SNCG PRDX2 RPS11 PFKM DNM1L YWHAE HNRNPA2B1 SNCA DYNC1H1 GLUD1 PCCB CCT4 MDH2 KHDRBS3 DPYSL3 PON1 ATP5PO NCEH1 ARF6 DHX9 ALDOC RAB6A AFM HSPB1 ATP5MG OCIAD1 ALDOA TUBA8 MYH10 GLOD4 USP5 RAB10 LETM1 RDX RAP1B H1-2 LUM PSME1 FSCN1 FBN1 ACTR3 RPS6 PFKP HINT1 STMN1 HSP90AB1 AHCYL1 PGLS PRKCA ATP5F1C EEF1A1 RTN1 SKP1 HSPA5 ARF1 PGD PTMS ARF5 NEFL CD59 GSTM3 RCN1 ATP5ME RUVBL1 HSD17B12 DDX17

Column: 11060_2025_5151_MOESM1_ESM.xlsx-S_Table_5-S_Table_5_Gene-level_summary_of_proteins_significantly_differentiating_WHO_Grade_4_from_WHO_Grade_3
Genes (532): SYNCRIP CAPNS1 QKI GPI CA1 HSP90AB1 SERPINA1 GPM6A RPS3 ANP32A KHDRBS3 APOB ETFA LAP3 UGP2 PSAP GC RUVBL2 CAPN1 ALDH7A1 CRK EIF4G1 PSMD1 EPB41L2 ARHGDIA RPL9 OCIAD1 PCBP1 NES MLEC SUB1 LSAMP IMMT CAMK2D CLU ARF5 LUM EPHX1 FH GNAI2 CKB ARPC1B ACLY LAMTOR2 EEF1A1 ANXA5 MYH9 SRP14 ACTN4 H2AX NSF GLTP MAP1B NUCLEOLIN ALDOA H1-2 AKR7A2 PHB2 SACM1L ORM1 GNG12 CYFIP1 PCBP3 HSPA5 CANX HMGB1 VAT1 HBD HSPA9 FGF1 HP LMNB2 H3-3B ASS1 MACROH2A1 DNM1 NCAM1 FHL1 MGST3 CRIP2 SEPTIN3 PCCB ITIH1 SYN1 RAB6A COXFA4 ABAT VDAC3 AP1B1 MAPRE1 SH3GLB1 SLC4A1 ACO2 TUFM PTPRZ1 RPL18 MAPT VDAC2 CLIC1 ITPA NAPA DPYSL4 RAB1A EIF1AY TPI1 SRSF3 OLA1 RAB10 PLS3 TGM2 APOD AGT CIRBP TCP1 HNRNPR NNT RUVBL1 PSMC1 HSPA4 HMGN1 PLG TPM3 GOT1 GNA11 RAP1B DARS1 FLOT2 SCP2 RAB7A AHCYL1 CD59 NME1 LETM1 RAB11B C4B SERPINB6 NPEPPS ATP5MG GDI1 MTPN RPS11 DLST SPCS2 C3 RNPEP HPRT1 RAB8B AHSG H1-5 RPS6 ITIH2 CCT7 UQCRC1 NDUFS3 SKP1 PNP TUBA1B HNRNPA1 SLC25A6 NME1-NME2 TAGLN2 TF PDCD6IP YWHAE H2AC14 SLC25A4 PGM2 FBXO2 QDPR ACTN1 ATP5F1A DSTN PFN1 NEFL RPL7A HINT1 LMNB1 ARF1 EIF2S3 PSMA5 HSD17B4 GLUL BASP1 CNDP2 FLNB ADH5 RCN1 PFDN5 RAB5C APOE PHPT1 RPL4 HNRNPC TNC ATP5PO VCAN RAB2A RPS4X ANXA2 PEBP1 GRHPR FLNC CAPZB NTM GNAO1 UQCRH LAMTOR1 RPL14 STIP1 STX1B NDUFV2 THY1 BLVRA SCARB2 PSAT1 HSPA1B ALDH9A1 DYNC1H1 SNRPE ATP6V1G1 CADM2 PRXL2A MAPK1 SAR1A HSP90AA1 GFAP YWHAB PRKCA CAND1 PURA PSMD11 SRSF1 SARNP FASN KIF5B IDH2 HNRNPM COX5B SPTAN1 DPYSL2 MSN HBG2 AP2A1 PON1 TXNL1 GDI2 ATP2B4 HSPA8 RAB6B EWSR1 CBR1 WARS1 UBA1 FGA GSTO1 EPB41L3 PGM2L1 ANXA1 ST13 SEPTIN7 C9 CDC42EP4 CTSD RPL5 RDX RTCB HK1 SCRN1 EZR GPD2 YWHAG DNAJA2 IMPA1 ALDH2 CORO1C MAP1A RPL8 XRCC6 CA2 TUBB PFKP SEPTIN11 GNG2 ANXA6 HSPD1 CYB5B FBN1 PYGB AHNAK MYH10 RPLP0 CST3 ELAVL1 RTRAF ATP5F1B LAMC1 PDIA3 ATP5ME RHOA CCT4 EIF3H KPNB1 PGLS CCT5 LGALS1 DHX9 AHCY CAP1 TMPO RAP2A PICALM IVD VCL CS CAPZA1 MAP4 APMAP PTRHD1 GLOD4 RPN1 LANCL1 CNP DUSP3 CAST CALD1 MARCKSL1 PPIA ACTR2 CD44 CCT2 ABHD10 S100A11 HNRNPD AIFM1 LRPPRC HNRNPH1 HNRNPF A2M ATP6V1H C4BPA PSMC3 DCLK1 COL6A3 AP2B1 TRIM28 DDX39B COX4I1 RANBP1 PLCD1 NACA PLEC SEPTIN14 ACADVL HSD17B12 RAB23 MT-CO2 HSP90B1 DDX17 ADD1 ACTC1 SNX3 LRRC47 ATP1A1 CRYAB UGGT1 VPS35 VCP RPL28 PTMS PAFAH1B1 CNN3 CISD1 PRDX1 BCAN PCMT1 DYNC1LI2 RTN4 ACP1 SLC25A5 DPYSL3 VIM CLTC RPS27 PGD AKAP12 TUBA8 GBP1 CDS2 ALDH6A1 TOMM70 ACTB RPN2 GNB1 CRMP1 WDR1 EEF1G TPM1 DLAT NCEH1 PKM EEF1D H1-10 IDH1 EEF1E1 COX7C HSD17B10 GLUD1 CSRP1 HSPB1 CCT6A ATP6V1A DDAH1 PA2G4 MATR3 UBE2N RPL23 TTR RPA1 COTL1 PGK1 GSTP1 LDHB CFL1 GBE1 RPL17 APEX1 SPTBN1 APEH SUCLA2 CTNNA2 ENO1 PABPC1 RTN1 SLC25A1 RPS8 FN1 RRBP1 COPA P4HB KTN1 PGAM1 RPSA HADHA SNCA PPIF RAN OTUB1 LPP BCAP31 H4C1 AFM SEC22B MGST1 FSCN1 RAB14 PTGES3 USP5 AKR1A1 CTBP1 DNM1L GNAS HNRNPU GAPDH RPL18A ILF3 RPS5 SEPTIN9 SUCLG1 SEPTIN5 TLN1 APOA1 ATP5F1C PPA1 MTHFD1 PFN2 DCTN2 CALM2 RAB31 HEBP1 NEFM PHB1 ARF6 SYT1 CD14 RPS27A ECH1 PSMB6 ATP1A2 FLOT1 STMN1 ARPC4-TTLL3 PHGDH ENOPH1 RPLP2 ATP1A3 ALDOC RAC2 PGM1 SEC14L2 PEPD CORO1B HNRNPA2B1 SERPINA3 PFKM MDH2 COMT EEF2 CDC42 GNB2 HNRNPK XRCC5 RNH1 TMEM205 PRDX2 PDAP1 VDAC1 SNCG PPP2R1A LASP1 ACTR3 PSME1 GSTM3 DPP3 IMPDH2 INA FABP7 GOT2 DLD GAP43 PPP5C MDH1 PRDX3

Column: 11060_2025_5151_MOESM1_ESM.xlsx-S_Table_6-Unnamed_1
Genes (798): COTL1 FLNB MSN C9 SUMO2 CTNNB1 PFDN5 H1-5 PDAP1 PLIN3 SLC25A12 GNG12 ATP5PB SPTBN1 DLAT COX5B SLC25A11 TAGLN3 LGALSL HMGN2 TRIM28 PGAM1 RPL6 F2 DPP3 TUBB3 RAC1 CCT5 DECR1 NDUFV1 RAP2A TALDO1 DUSP3 HSPA12A AK1 RPL21 FSCN1 NDUFA11 EPHX1 VDAC1 HMGN1 PFN1 HNRNPF S100A13 MACROH2A1 CMBL MGST3 XRCC5 SLC25A5 RPL3 RAB7A KPNB1 RPSA PPP2R1A DYNC1H1 RPL7A ACO2 NAPG RAB14 SLC1A3 AK4 SNCB TPPP TUBA4A TUBB APOA4 SLC25A3 LCP1 SEPTIN14 RAB2A LTF RUFY3 COL4A1 FDPS NDRG2 KIF5B ARF4 CFL1 MAP1A CYFIP1 COPB1 AARS1 DYNLL2 IDH1 EIF2S3 TAGLN2 DDOST OXCT1 RPS8 PHB1 AKR1A1 NME1-NME2 EWSR1 TUBB4A SLC4A1 UQCR10 BASP1 VCAN HSD17B4 TPM3 AK3 SYNGR1 ERP29 VDAC2 MOGS MTHFD1 PFKP CCDC90B AHCY MAPK1 LSAMP NAMPT PPP5C NAXE HNRNPA2B1 RPS19 RIDA SEPTIN5 MAP1B PFDN4 SCRN1 PARK7 NACA TF PRKCSH RALY UBQLN2 SH3BGRL CNN3 SNCG CD14 COPA ALDOA GAPDH PHPT1 PPP3CA VAPA SRSF7 DNM2 USP5 PTMS CYCS AFG3L2 CEND1 STX1B GNA11 ALDH6A1 ANXA2 H1-10 PPP2R2A PDHA1 SAR1A SERPINB6 DNM1L GLUD1 SUCLA2 CALM2 SEC22B GLO1 RPS26 ATP1B1 ATP5F1D FHL1 SFXN1 UCHL1 EEA1 TIMM9 LPP PKM GLS CLIC4 RTCB GOT1 GANAB ARHGDIB PRKDC CAT EIF5A CCDC124 DARS1 ENO2 TPM1 ANK1 HSP90B1 CA2 HBD IPO5 SELENBP1 AP2S1 FARSB PEA15 HDGF DLST GPD2 LMAN1 KNG1 NEFL ATP5MG HLA-A AHSG ATP6V1B2 CKB RPL8 HAGH SEPTIN9 RPS3A COL4A2 U2AF1L4 XRCC6 ALDH1L1 EPB41L2 ACLY SET RPS4X MOG ARHGDIA ARHGAP1 LGALS1 ANXA7 PTRHD1 C3 ST13 RAP1B PPP1CB GSS H1-0 AGFG1 QKI DNAJB6 NES CISD1 APMAP VDAC3 PFKL PSMD2 APOE PDHB TWF2 ACTN1 BCAP31 ITGB1 UGP2 RTN4 TOMM70 GDI2 FABP7 PYGB CAMK2D PTBP1 ATP2B4 MAPT ARPC1A HNRNPA1 ACTR2 GSTM3 SLC25A22 CHCHD3 EPB41L3 REEP5 ATP6V0D1 SPTAN1 SLC3A2 F13A1 SACM1L YWHAZ CFB PAFAH1B2 FN1 PRDX3 CLTCL1 PLS3 RPLP1 YWHAH SERPINH1 ARPC3 EIF3J ATIC CORO1A MAP2 COL6A3 GPM6A A2M ANXA5 MBP SH3GL1 RANBP1 YWHAE EEF1G HNRNPH3 ALDOC NONO CS RPL5 CKAP4 LMNB1 STMN1 SRI VSNL1 AKAP12 RAB1A C1QBP SSR1 IQGAP1 RARS1 PGK1 HSPG2 SERPINA1 STXBP1 FGA HADHA RPS11 HNMT RBM39 CAPG RPL4 H2BC15 FASN PSAP GNAO1 HSPA9 SYN1 YKT6 MAOB CHI3L1 CLU FLOT2 AP2B1 TUBB2A MYH9 GNAI2 AKR1B1 SUB1 RPL22 C4BPA PEPD ACTR3 FKBP2 PDCD6IP RPL30 IMPDH2 RPL17 ATP2B1 BLVRA PRDX6 TLN1 RPL23A ATP5ME CYB5R3 PLEC MDH1 RPS20 SLC25A1 CTBP1 HSPE1 NPEPPS FGG EIF4E WARS1 COPB2 SYN2 AHSA1 UQCRC1 MYL6 ANXA4 TUBA1B THY1 ARF1 GNB1 SKP1 SERPINC1 CYRIB COMT LDHB CAPN1 TCP1 GATD3 VAPB CRMP1 ACADVL DDT CD44 UBE2L3 RHOA HNRNPC COL6A1 HSPA4 ATP6V1G1 OTUB1 CKMT1A CAPZB NUCLEOLIN TUBA8 CUTA CAND1 SSBP1 UQCRC2 HSD17B12 PHGDH NHERF1 ATP6V1E1 LDHA GFAP IGLL5 PGD ADH5 AHCYL2 DLD S100A11 NEFM NTM BCAN ALDH7A1 ALAD GOT2 SLC4A4 PSMD14 COPZ1 RBBP4 TPI1 TPD52L2 COL6A2 RAB5C GLTP HSPA1B RPS5 PRMT1 PGM1 FABP5 LMNB2 CDS2 APOD HNRNPU PDIA6 ILF2 ARL3 ATP5F1C SERPING1 APOA1 HNRNPH1 PRKCA ENPP6 CFH ATOX1 RPL9 SURF4 TMSB4X MAT2A CPNE3 IDH3A NDUFS3 NNT ANKFY1 C1QC CNTN1 ALDH9A1 SERPINA3 LAMTOR1 SEPTIN3 RAB18 ESD ACTB IMMT TPT1 HEBP1 SLC25A6 GNAS CLIC1 TKT MAP4 FH CCT3 NUDC AGT CAPN2 ATP5F1A USO1 CRYL1 GBP1 FKBP3 RPS6 RAB6A CANX ACTR1A TXNRD1 SH3GLB1 NCAM1 IMPA1 ERLIN2 GRHPR PSMC1 DDAH1 H4C1 APRT LETM1 CST3 QDPR GBE1 ATP5PO PSMA5 LTA4H RPLP0 P4HB ETFB CAP1 CORO1B VPS35 CYB5B PRXL2A ANP32A PGLS AP2A2 CSRP1 PRDX1 CTSD ARF5 C5 CA1 NSF COX8A PFKM HSPB1 VCL PLP1 PPA2 DDAH2 YWHAQ SEC14L2 PCBP1 CIRBP ADD3 SYNCRIP NDUFS4 RPL12 NAPA COXFA4 PHB2 MAPRE1 RUVBL2 GAP43 RPL18A PDIA3 HACD3 MT-CO2 CAST PPP2CA DHX9 RNH1 YWHAB RPS18 HSPD1 CNP NDUFB11 S100B MDH2 PNP ASRGL1 CALD1 PSMB6 MYH14 EIF3H PABPC1 CCT4 CD47 UQCRH ATP1A2 PSAT1 CRYAB HADHB ALDH4A1 ALDH2 ENO1 KTN1 RUVBL1 ZYX PSME1 ATP1A3 HP MIF HNRNPR CDC37 SEPTIN7 PRKACA ORM1 UBE2N CALU LAP3 PSMD11 PAK2 VIM DYNLRB1 RPL24 SEPTIN6 TNC BLVRB ATP5F1B COL1A1 HMGB1 CD9 PRDX2 MARCKSL1 DDX39B RBMX A1BG OLA1 AP2A1 NPM1 CBR1 MLEC ECH1 ETFA PURA GSTP1 LGALS3 H1-2 RPL35A TMPO PAFAH1B1 ANXA6 SYT1 STIP1 PTGR1 ATP1A1 ACP1 HSPA8 RPLP2 PCMT1 VAT1 C4B NPTN CAPZA2 SPCS2 ACAT1 NAP1L1 RTRAF PLCD1 PPA1 CLTC OCIAD1 TIMM13 NAP1L4 RAN SUCLG1 CAPZA1 CCT7 FBN1 CD59 RPL23 PA2G4 COPS4 PPIA TRMT2A SLC1A2 RAC2 TXNL1 LMNA CCT6A ANP32B SOD1 PSMC3 ANXA1 RPS2 LRRC47 HACD2 RPS16 EEF1A1 DDX17 ATP6V1H KHSRP NARS1 RPL28 PLG RPN2 RPS27A PFN2 BDH2 HBA1 RPS3 HK1 CD81 APEX1 RAB8B G6PD MTURN INA RPN1 SNRPE ATP6V1A RPL18 H3-3B DSTN FLNC HPCAL1 DNM1 STOM ALDH5A1 CCT8 LASP1 ACTC1 CHMP2A PTGES3 BANF1 AIFM1 RPL31 ACTN4 TAGLN CNDP2 SRSF3 GSTO1 NSFL1C DPYSL3 TOMM20 RAB10 FLOT1 LMAN2 HSP90AA1 ATP2A2 RDX KHDRBS3 CDC42 APOA2 UBA1 AHNAK ANK2 GDI1 IDH2 HSD17B10 SLC25A4 ACAA2 BSG GLUL RNPEP IVD MYH10 ITIH2 ABHD10 DPYSL2 RAB35 PEBP1 ADD1 TYMP ITIH1 CALR COX4I1 HP1BP3 DCTN2 VPS29 H2AX RPL11 GSTZ1 SAE1 TUFM TNR PPIB ATP5PD HIP1 PRDX5 SRP14 ILF3 ARF6 TSG101 RAD23B ITPA PPIF YWHAG LRPPRC WDR1 CCT2 HBB HSP90AB1 CFL2 NCEH1 HYOU1 HADH HNRNPK ANP32E EEF2 EHD1 NDUFS1 FLNA CRYZ PSMA6 HSPA5 HINT1 TBCB U2AF2 VCP MTPN PAICS PCBP3 GSTM1 MAPK3 ATP6V1D LANCL1 SNCA CRIP2 COX6C RPL32 RTN1

Column: 11060_2025_5151_MOESM1_ESM.xlsx-S_Table_7-S_Table_7_Gene-level_summary_of_proteins_significantly_differentiating_WHO_Grade_3_from_WHO_Grade_2
Genes (797): HSP90B1 RPS27A PSMA6 ARF6 MBP RAB14 CAST ECH1 SLC25A5 IQGAP1 CFL1 ATP5PO PPP2R2A APOA4 TMPO PFKM CRIP2 DYNLRB1 HINT1 CDS2 PDIA6 CRMP1 SH3GL1 PGK1 DDAH2 STX1B EPB41L3 PSMC3 RDX COL6A3 VAT1 SNCB RPN2 TAGLN CTNNB1 APMAP TLN1 ACTN4 HDGF TPPP HNRNPK AHNAK NONO FGG CHCHD3 PLEC TUBB4A COX5B TRMT2A ANXA6 H3-3B UQCRH RAB7A GATD3 SEPTIN3 C3 SYT1 RPL22 CALR COTL1 DLST ATP5F1C FSCN1 IDH2 RHOA LETM1 COX6C RAB1A NDUFV1 CCT5 HSPA1B SNCG VDAC2 APOA2 TUBB3 VPS35 RAB18 CCT8 CALD1 COX4I1 NUDC EIF2S3 OTUB1 RAB8B TUBA8 GRHPR RPS19 ALAD MYL6 APOD F2 SCRN1 ARHGDIA FARSB NDUFS3 PGD ARPC1A SET UGP2 ERP29 SH3BGRL C1QBP P4HB RPS8 NARS1 FDPS MACROH2A1 EEF1G SFXN1 STOM FABP5 DDOST PPIB GAPDH PURA VIM MYH10 RPLP0 A2M SERPING1 MIF TMSB4X DCTN2 AKR1A1 LMAN2 DDX17 ALDOA QKI PPP3CA CAPZA1 PLG GLS SEC14L2 PHB2 ATP5F1D PRDX3 HNRNPC H4C1 APEX1 NDUFA11 RPS5 GBP1 MOG SLC25A1 CNN3 RPL23A C4BPA COL6A1 KPNB1 LMNB1 RAC2 H1-10 FLOT2 ENO1 NCAM1 CYRIB ATP6V1E1 ACTB KTN1 CALM2 DHX9 KIF5B ADH5 FKBP2 CSRP1 MSN BCAP31 NAPG PKM PRDX5 TOMM70 MAP1A XRCC5 GNAO1 PDIA3 GLO1 CRYAB HSP90AB1 ANP32E AP2A2 SSBP1 CD44 COL1A1 GLUD1 PCBP3 CAPG S100A13 ACAA2 UQCRC1 INA TPT1 CD14 SLC4A4 IMMT EHD1 PAFAH1B1 EEA1 DPP3 VDAC1 GBE1 ANP32B THY1 PSMB6 GNAI2 SEC22B NNT VAPB LPP PABPC1 COL4A2 EIF5A RUFY3 ORM1 PPP2R1A ATP2B4 HACD3 FLNC BANF1 CDC37 NAP1L1 MGST3 UQCR10 DYNLL2 IPO5 RPLP2 C5 SLC25A4 TUBB2A NACA CRYZ ANXA4 SSR1 GOT2 ATP5PB RPL21 EIF3H DNM1L ACTN1 H2BC15 PRDX6 ADD3 GFAP TAGLN2 MTHFD1 CDC42 CAPZA2 NPM1 PDHB AP2S1 GDI2 SPCS2 PAK2 ETFB TXNL1 HSD17B10 SRI UBE2L3 G6PD GLUL EPHX1 SRSF7 AFG3L2 SERPINA1 RUVBL1 CTBP1 TRIM28 NPTN SACM1L DYNC1H1 RPL12 BLVRA NSFL1C CANX RPS3 HSPA8 IGLL5 PHGDH BCAN SYNGR1 PPP2CA TPD52L2 PDCD6IP CORO1B FHL1 ILF3 BASP1 U2AF1L4 GSTM3 PLP1 SERPINB6 AKR1B1 DLAT MAP1B HNRNPR TUBA4A CNP PFDN5 PSAT1 RPS26 NSF PA2G4 PARK7 STXBP1 RPSA PSMA5 MDH2 CIRBP ANXA1 PRXL2A RBBP4 XRCC6 H2AX HIP1 NAXE CCT6A DNM1 QDPR PTBP1 AK1 PRDX2 CFL2 ACLY PSMD14 TUBA1B ATP5PD ALDH5A1 ANK1 FLNB IMPA1 OCIAD1 ATP2B1 RPL6 GNA11 KNG1 RPS4X SNRPE AP2B1 UQCRC2 RTRAF DDT RPL35A ARHGAP1 GDI1 CKMT1A PTRHD1 SUCLA2 SRSF3 HSPA5 HNRNPA2B1 RPL8 COPB1 CLIC4 TXNRD1 LMNA LAMTOR1 ENO2 LAP3 PPIA CCT7 ACTC1 IMPDH2 YWHAG HSPD1 COPS4 HSPG2 SLC25A6 ANKFY1 HSPB1 S100B CNTN1 AK3 TAGLN3 HMGN2 MTPN RPLP1 A1BG ST13 ATIC BDH2 CLTC SERPINA3 USO1 FH CISD1 YWHAE PHB1 RAP1B PTGR1 RPL5 MAPT HSPA12A RBMX FLNA APOA1 CD9 RPS16 FLOT1 PCBP1 AHCY SPTBN1 SLC1A2 CHMP2A CYB5R3 PTGES3 CLIC1 GNB1 DNAJB6 CYCS YWHAZ ESD DARS1 ARF5 EPB41L2 HNRNPU RAB5C MLEC ATP5ME SLC25A11 ALDH6A1 CTSD PFKP NEFL DPYSL2 TOMM20 TNR HBB ETFA VCL SRP14 GOT1 UBQLN2 ATP2A2 RPS20 OLA1 DDAH1 RPL11 VPS29 COPB2 RPL9 COPA UCHL1 PDHA1 ADD1 CMBL ARL3 IDH1 MOGS ACO2 NAPA MT-CO2 HADHB AK4 ACP1 C9 NDUFS1 LCP1 AHSG APOE EWSR1 CEND1 ANXA2 MAPK1 HP CYFIP1 ATOX1 RTN1 PLCD1 SPTAN1 U2AF2 PSMD2 AHSA1 RAC1 CAT CAMK2D LGALS1 ANXA5 CORO1A LMNB2 VAPA ATP6V1B2 PEA15 RAB2A HMGB1 LTA4H RPS18 SURF4 ARF1 NEFM COMT FASN ANK2 SUCLG1 CPNE3 PFN2 GPM6A LANCL1 NCEH1 SYN2 UBA1 GNG12 CRYL1 PFN1 H1-5 PNP SLC25A22 ATP6V1A PPP5C GLTP MAOB PDAP1 CYB5B MAP4 HSPE1 SUMO2 ALDH9A1 CCT3 PRDX1 SELENBP1 SEPTIN6 MARCKSL1 SLC4A1 HPCAL1 SAR1A RPL31 NDUFS4 EIF3J H1-2 CLU IVD NHERF1 RPL18 TBCB RIDA RPL28 FKBP3 AHCYL2 CCDC90B FABP7 PYGB NUCLEOLIN NPEPPS TPM3 DDX39B RAB10 TALDO1 LASP1 RPS11 LSAMP ITIH2 RPS2 ERLIN2 PRKACA PEBP1 HSD17B4 FGA PFKL HADHA RPL7A PAFAH1B2 SYN1 LRRC47 CAPN2 PHPT1 APRT CFB ATP1B1 KHDRBS3 MTURN ANXA7 PPA2 PSME1 SERPINC1 WARS1 ALDH4A1 TPI1 MDH1 CS RPS3A ACTR3 PGAM1 HEBP1 HADH CALU ITIH1 COXFA4 TCP1 HNRNPH1 COL4A1 NDUFB11 LGALS3 RTN4 STIP1 EIF4E MYH14 SH3GLB1 ARHGDIB COL6A2 CAPN1 TKT ATP1A1 GAP43 ENPP6 GSTP1 RAB6A CA2 RAB35 RPL23 IDH3A BLVRB HK1 AGFG1 RAP2A FBN1 BSG HNRNPH3 VCP SAE1 SEPTIN14 COX8A SEPTIN9 LDHB COPZ1 CFH PPP1CB CKAP4 ALDH1L1 RAD23B LGALSL TPM1 SLC3A2 CCT2 RTCB RPL3 TSG101 SLC1A3 OXCT1 PFDN4 NME1-NME2 RARS1 REEP5 RPL4 ATP5F1B ITPA YWHAB ASRGL1 PLIN3 S100A11 DSTN YWHAH F13A1 PCMT1 CAPZB YKT6 CAND1 DPYSL3 C1QC ZYX TUBB PTMS MAP2 ATP1A2 AARS1 TIMM13 NDRG2 ATP1A3 WDR1 HACD2 SERPINH1 CST3 KHSRP ACTR1A EEF1A1 RNPEP PEPD DNM2 VSNL1 GSTO1 HSPA9 HMGN1 HNRNPA1 RUVBL2 CBR1 RALY PRKCA CNDP2 STMN1 ATP6V1D GANAB GNAS MAPK3 DLD TWF2 RNH1 PSMD11 PPIF DUSP3 CHI3L1 PRKCSH HBA1 TNC MYH9 AGT SEPTIN7 PRKDC TYMP TUFM LDHA SEPTIN5 ATP5F1A MAT2A ANP32A C4B GSTM1 HNRNPF RPN1 ATP5MG CD47 SUB1 YWHAQ HSD17B12 RPL17 AP2A1 FN1 SOD1 CD59 GSTZ1 RPL24 TIMM9 ATP6V1H CCT4 ATP6V0D1 RANBP1 GSS ACTR2 NAMPT NAP1L4 PSMC1 HLA-A ACAT1 GPD2 ARPC3 SKP1 RBM39 EEF2 CCDC124 TF ILF2 PAICS H1-0 VCAN NES DECR1 AKAP12 HSPA4 HAGH CA1 RPL30 ALDH2 SLC25A12 RPL18A ITGB1 SLC25A3 SYNCRIP SNCA HP1BP3 CD81 RAN ALDH7A1 PLS3 PGM1 CUTA ARF4 UBE2N PGLS ATP6V1G1 HYOU1 ABHD10 HNMT USP5 ALDOC HBD RPL32 HSP90AA1 CKB PSAP PPA1 CAP1 LTF LRPPRC MAPRE1 RPS6 NTM LMAN1 PRMT1 VDAC3 AIFM1 ACADVL

Column: 11060_2025_5151_MOESM1_ESM.xlsx-S_Table_8-Unnamed_1
Genes (747): HSPE1 RPS3 RPL18A CDC37 HP IPO5 EPRS1 DLAT PPP3CA PDIA4 ATP5F1A TALDO1 CCDC124 CNDP2 VAT1 TF PAICS PCCB PDAP1 FLNB SND1 NQO1 YWHAH COL3A1 PFDN4 UQCR10 BANF1 ATIC PFKL RPS2 SPCS2 EEF2 CUTA F13A1 SLC25A11 RPL9 CKB HNRNPK ALDH7A1 ECH1 OLA1 TAGLN2 CTNNB1 PAFAH1B2 RAB2A VCP ARPC3 ALDH1L1 APOE DHX9 CALD1 YWHAZ GLUL DDX17 GSTM3 SET CALU PLCD1 PLG UBE2L3 SNRPE CAPG RPS8 PKM H2AX C4B ARF4 RPS5 USO1 VAPB SEC22B ANXA4 CST3 DDOST PDHA1 CFL2 TSG101 HMGB1 HSPB1 EIF4A1 GATD3 ENOPH1 BCAN ATP6V1G1 UQCRH MAP1B PRKCSH VDAC3 RTRAF HMGN1 CAPZA2 SOD2 HSD17B10 RALY MAPK1 HP1BP3 ANP32E NUTF2 PYGB COL4A2 LUM MT-CO2 PAK2 HSPA5 ANK1 APMAP HBA1 GAA EEF1G LRRC47 ATP5PO H1-10 CADM2 PRDX5 MTHFD1 LGALS1 MACROH2A1 SF3B1 PTMS RHOC SCRN1 ATP1B2 UBQLN2 RAB1A GOT2 SEPTIN7 ANXA1 MOGS RPL21 ENO1 FSCN1 RARS1 BLVRA UBE2V1 SUB1 TPT1 RPLP1 UQCRC1 UQCRFS1 RPL12 SYNCRIP QDPR RAB8B CDK3 TUBB4A STMN1 PLP1 LAMTOR2 EIF2S3 PSMA5 PSME1 HSD17B12 CLTCL1 EEF1E1 PARP1 PRDX2 PCBP1 SRI ABHD10 GDI2 PRKDC CAPZA1 CTNNA2 DECR1 VCL AFG3L2 CTBP1 IGLL5 AHCYL2 HNRNPA1 ANXA11 AKR7A2 SH3GLB1 CFL1 WARS1 ITIH1 SUCLA2 EHD1 RTN3 PPIA CDC42EP4 RBMX AHSG PEBP1 ENO2 ATP5F1D CAPN1 NAPA HNRNPH1 IMMT ATOX1 NACA LAMC1 HSPA9 HINT1 ITIH4 MDH2 DARS1 LRPPRC YKT6 ACTB EEA1 RPS27A TUBB3 CYFIP1 PEPD P4HB NME1-NME2 FHL1 RPL18 PAFAH1B1 MAPK3 HNRNPC CNP HACD3 EIF3H MOG RPS23 TUFM LTA4H ACTN1 CCT7 PDHB RAC2 EIF5A UGP2 RAB6A PPP1CB PGM2L1 ATP6V1A BCAP31 VAPA RAB10 ALDOA HSPD1 COPB2 RAP1B RPL8 YWHAG AIFM1 MAT2A CD44 RPLP0 SYN2 TUBB4B GLUD1 NARS1 PRDX3 IDH3A YWHAE CPNE3 CCT2 ANXA6 NNT PHGDH RPL6 COL6A3 APOA4 ATP2B4 RAC1 GNG2 ACADVL COTL1 DDT CANX GNAI2 IDH1 DYNC1H1 LUC7L2 RPL22 APOA2 HSPA8 ERLIN2 GANAB SLC25A5 COX8A NAXE MAP1A RPS4X LTF GSTP1 FGB KATNAL2 DYNLL2 ACTC1 ACAA2 ILF3 SYNGR1 HSP90AA1 TPPP3 CMBL MDH1 HNRNPU SEC14L2 PURA NAP1L4 PTGR1 CYB5R3 ARHGDIB FKBP3 CBR1 AGT SLC4A4 GNAO1 RPL30 TPD52L2 EIF1AY RANBP1 RPS13 H1-5 TAGLN3 SERPINA3 TOMM70 HADHB RPS11 ORM1 PFKP GPD1L CLIC1 LDHB RAN CD9 SLC4A1 NUCLEOLIN UBA1 NPM1 CEND1 HSP90B1 NEFM ARHGDIA NDUFA11 COPS6 RTN4 TPM2 HNRNPA2B1 TNR ACTR3 TUBA4A MSN CYCS PPP2R1A CAND1 FARSB BASP1 ENPP6 GFAP FN1 SELENBP1 PGLS DNAJA1 ITPA SERPINC1 COX5B YWHAB MAOB HPRT1 GLRX NAP1L1 FARSA HNRNPH3 SPTBN1 S100A4 RPL5 VDAC2 BDH2 PHB2 GNAS GNB1 APEX1 MAP2 MATR3 RAP2A DDX39B RPL28 H2BC15 STIP1 HSPA4 NUDC DDAH2 FLOT2 AHCY SSBP1 CLTC CKMT1A ITIH2 RUFY3 LMNB1 AHCYL1 ATP1A1 IDH2 GSTM1 FKBP2 CAST NAPG TMPO CCT6A SEPTIN6 ANK2 SNCG ERP29 VIM NDUFS4 GDI1 G6PD TPM3 RPL7A PRDX1 FGG TPPP HK1 RUVBL2 ADD1 GNG7 MAP4 STX1B TKT CS ASS1 PTRHD1 SEPTIN9 ANXA7 TAGLN ADH5 CNN3 FLNC ACTR1A USP5 DPYSL2 HNRNPF DLD APRT SKP1 ARPC4-TTLL3 FABP7 SUMO2 ACLY VDAC1 PSMB6 PGK1 KTN1 DNM1L RPN1 SYN1 ALDH2 NTM RALA TNPO1 REEP5 CSRP1 SYT1 IMPA1 CORO1B H1-0 RPS3A SLC25A6 MARCKS LGALS3 RAB14 CCT8 SERPINA1 DSTN SCP2 CDC42 STOM GLTP CAMK2D CBX3 VSNL1 ATP5F1B RPL32 DDAH1 MYL6 ACO2 CD14 COL6A2 RRBP1 AHNAK PRDX6 ANXA2 TBCB ATP6V0D1 PSAP DYNLRB1 S100A11 H1-2 HPCAL1 HSPG2 COPS4 SH3BGRL ANP32B C3 PRKCA IMPDH2 U2AF1L4 RPL35A DPYSL3 INA GOT1 CA2 HBD COPZ1 FGA RALB MYH10 PFN2 EWSR1 SRSF3 OGDH RPSA GPD2 HADHA C4BPA C1QBP HNMT HSD17B4 TWF2 IQGAP1 RPL11 YWHAQ KIF5B LASP1 AGFG1 PSMC3 KNG1 RPL14 RPN2 PPP2R2A H2AZ2 AKR1B1 TUBA8 DPYSL4 ATP6V1B2 TRMT2A ALCAM HMGA1 PTGES3 QKI ALDH9A1 HAGH U2AF2 RPL24 GAPDH SEPTIN11 CRMP1 AP2B1 FDPS H3-3B COMT COL4A1 TMT1A SPTAN1 SNX3 ATP1A3 MIF RAB35 ATP5PD CTSD RAB7A RPLP2 RPL23A SERPING1 RPL23 CCT4 GSTO1 WDR1 PHB1 ACAT1 RTCB ARPC1A XRCC5 PARK7 TTR HEBP1 ARF5 RTN1 GNB2 CFB AHSA1 UQCRC2 AP2A2 DNM2 TXNL1 RBBP4 PDCD6IP ANP32A CA1 KPNB1 ETFB TUBB LAP3 C5 S100B SEPTIN5 CISD1 HYOU1 FH APOD ARF1 APOA1 MGST3 RPL17 PSMA1 TMSB4X PSMD11 SCARB2 ALDH4A1 RCN1 TPI1 ILF2 EEF1A1 EIF3J SAR1A CRK ETFA TLN1 PGM1 SLC25A3 ATP1A2 LMNB2 CLIC4 APEH SNCB NES RAB31 DCTN2 CYB5B RHOA LANCL1 CLU AKR1A1 CHMP2A RPS6 PRXL2A CAP1 PLEC PDIA6 CCT3 NCEH1 PSMA7 CALR SURF4 RPS26 CCT5 GAP43 SNCA PGD ATP2A2 TUBA1B PRDX4 NCAM1 NSF CAT GPI HACD2 APOB LSAMP AK4 GC LCP1 TUBB2A FASN HIP1 FBN1 TRIM28 NSFL1C ATP1B1 H4C1 HBB SOD1 NPEPPS ATP6V1E1 CAPN2 LMAN1 RPL3 PFKM THY1 S100A13 SLC1A3 MYH9 EPHX1 DDX19A PFN1 TNC RNPEP HNRNPD SLC3A2 PCBP3 DLST RHEB AKAP12 CALM2 EIF4E ANXA5 LMNA PA2G4 ACTN4 GSS SH3GL1 NAMPT FABP5 RPL4 TXNRD1 MTPN OXCT1 LETM1 PLS3 HSPA1B NDUFS1 OTUB1 UBE2N ALDOC GNG12 HNRNPR AP2M1 SUCLG1 PTPRZ1 VPS35 TMX1 HDGF GBP1 HSP90AB1 EPB41L2 MAPT AP2A1 EZR PSAT1 SLC25A22 ST13 CKAP4 XRCC6 RAD23B CD81 SACM1L TPM1 RDX A2M SFXN1 TCP1 AARS1 PGAM1 PON1 DNM1 NDUFV1 RNH1 MLEC PDIA3 FLNA
